Paper: PMC13812563
Gene lists read by software from the paper's tables and supplementary files (Rummagene). Names were converted to human gene symbols, whatever the organism studied; row order is not kept.

Column: sj-xlsx-8-bmi-10.1177_11772719261502652.xlsx-S8-gene
Genes (14): ACTN3 BPGM HIF1A HK2 IER3 KAT2B LDHA MLXIPL P2RX7 PFKFB1 PFKFB2 PGAM1 PGAM4 TIGAR
